Paper: PMC3558377
Source: Rummagene, which extracts columns of genes from supplementary tables. Genes are given as human symbols even where the study used another organism, and not in the table's order.

Column: 1750-1172-8-14.nxml--Gene
Caption: estimated to be less than one per 100,000. SCA6 is commonly seen in Japan (6-3**2**)  Epidemiological findings of ADCA Type IIISCA5SCA6SCA11SCA26SCA30SCA31
Genes (17): ATXN1, ATXN2, ATXN3, ATXN7, CACNA1A, FGF14, ITPR1, KCNC3, KCND3, NOP56, PDYN, PPP2R2B, PRKCG, SPTBN2, TBP, TGM6, TTBK2

Column: 1750-1172-8-14.nxml--Gene_product
Caption: estimated to be less than one per 100,000. SCA6 is commonly seen in Japan (6-3**2**)  Epidemiological findings of ADCA Type IIISCA5SCA6SCA11SCA26SCA30SCA31
Genes (13): BEAN1, CACNA1A, FGF14, ITPR1, KCNC3, KCND3, NOP56, PPP2R2B, PRKCG, SPTBN2, TBP, TGM6, TTBK2
